Paper: PMC12679754
Source: Rummagene, which extracts columns of genes from supplementary tables. Genes are given as human symbols even where the study used another organism, and not in the table's order.

Column: 40104_2025_1308_MOESM1_ESM.docx-1-Gene
Genes (12): ACADL, ACADM, ACOX1, CD36, CPT1A, CPT2, DGAT2, FAS, GOT2, PNPLA2, SIRT3, UCP2
